Gene lists read by software from the paper's tables and supplementary files (Rummagene). Names were converted to human gene symbols, whatever the organism studied; row order is not kept.

Genes (10): BCL2, PLA2G4E, H2AC20, OLFM4, ESCO2, GAPDH, E2F2, CCNE1, RRM2, CCNE2
Column: mmc1.docx-0-Gene

Paper: PMC12198005
